Source: Rummagene, which extracts columns of genes from supplementary tables. Genes are given as human symbols even where the study used another organism, and not in the table's order.

Genes (61): NCSTN, PSMB1, POP1, UBE2E2, CAMK2B, IDE, FZD9, PIK3CB, UBE3A, UBE2A, GEMIN8, CDK5, ACE, ADCY3, UBE2E1, PSMB2, NUP35, MAPT, UBE2D3, ECE1, TMED10, UBB, CAPN2, UBE2D1, HSP90AB1, MAPK12, WNT16, HSPA8, CAMK2A, MAPK14, SRRM1, GSK3B, BACE1, PSMB4, PSEN1, AKT1, UBE2D2, CAPN1, MAP2K2, UBE2V2, PSENEN, CDK5R1, EIF3F, GEMIN2, KIT, UBE2B, CNR1, DYRK1A, HSP90B1, HSPA2, APH1A, PLCB4, HSPA5, HSPA4, FGF2, HSP90AA1, MAPK1, CEBPA, ADAM9, PIK3CA, PSEN2
Column: EJN-62-0-s001.docx-0-GENES

Paper: PMC12381694
